Paper: PMC12783271
Source: Rummagene, which extracts columns of genes from supplementary tables. Genes are given as human symbols even where the study used another organism, and not in the table's order.

Column: 41598_2025_Article_30702.nxml-Table_4-Target_gene
Genes (34): NOX1 HMBS H3-3A TLR2 AQP10 SLC5A1 IL10 SLC2A7 IL1A FABP2 GIP ACTB HRH2 YWHAZ MMP1 SCT CXCL8 IL6 B2M IL17A SLC16A1 SLC2A5 FOXP3 CLDN1 MUC2 TJP1 IL22 APOA4 IFNG TNF IL1B SLC15A1 SLC2A1 TLR4

Column: 41598_2025_Article_30702.nxml-Table_7-Unnamed_0
Genes (15): SLC16A1 IL17A SCT IL6 IL1A SLC15A1 FOXP3 NOX1 IL22 MUC2 FABP2 IL1B CXCL8 TLR4 TNF
